Paper: PMC4458290
Gene lists read by software from the paper's tables and supplementary files (Rummagene). Names were converted to human gene symbols, whatever the organism studied; row order is not kept.

Column: MI2015-325932.nxml--Symbol
Caption: which may contribute to the molecular mechanisms underlying insulin resistance and adipogenesis in preeclampsia (**Table 3**)  Genes differentially expressed in adipose tissue treated with nonobese preeclampsia sera (n = 5) versus matched control sera (n = 5)Immune responseTh2 predominanceCCL28LTB4RIL37Th1 predominanceCXCL10IKTh17 predominanceOthersPPBPCCL23SIGLEC1CD97Oxidative stressHost defenseMIFCD74NFE2L1CSF3RStress responseTLR9Insulin resistanceInsulin sensitivityTLR3FOSPRLNFX1AdipogenesisStimulationOSMReductionCSF2RA
Genes (29): BCL6, CCL23, CCL28, CD74, CSF2RA, CSF3R, CXCL10, EPOR, FOS, IFNGR2, IK, IL10RA, IL18, IL36G, IL37, LTB4R, MEFV, MIF, NFE2L1, NFX1, OSM, PPBP, PRDX5, PRLR, SDCBP, SIGLEC1, TLR3, TLR4, TLR9

Column: MI2015-325932.nxml--Functional_categories
Genes (19): CCL23, CCL28, CD74, CSF2RA, CSF3R, CXCL10, FOS, IK, IL37, LTB4R, MIF, NFE2L1, NFX1, OSM, PPBP, PRL, SIGLEC1, TLR3, TLR9

Column: MI2015-325932.nxml--Genes
Genes (10): BCL6, EPOR, IFNGR2, IL10RA, IL18, IL36G, MEFV, PRDX5, SDCBP, TLR4
